Source: Rummagene, which extracts columns of genes from supplementary tables. Genes are given as human symbols even where the study used another organism, and not in the table's order.

Genes (10): ARHGAP42 WNT2B FGF5 LSP1 ATP2B1 KCNK3 ACTR1A CASZ1 NHLRC2 DAB2
Column: v1.xml-TABLE_2-Gene

Genes (17): TRIM8 CNNM2 INA TAF5 CUEDC2 PDCD11 WBP1L SFXN2 ATP2B1 SUFU ARL3 PSD KCNK3 NT5C2 CALHM2 CYP17A1 NFKB2
Column: v1.xml-TABLE_4-Unnamed_1

Genes (254): JPH2 INSR SPSB1 GDPD1 PIP5K1B BRD4 KAT2B PDGFC RCC1 MAD1L1 PRDM6 CYP2C19 KDM6B MEX3C NRXN1 AGT PRRT1 C20orf203 WNT2B RXFP2 PAQR5 CELA2A COX14 KCNK3 NUP160 ZNF618 CCDC33 ZNF831 CNRIP1 ARHGEF3 MEF2A RDH10 PHB1 HEATR5B CRK UBASH3B H1-7 TBC1D19 FYN ATG7 SH3TC2 SOX6 ULK4 CABCOCO1 UMODL1 LDAH COL21A1 ZFAT NSD3 TCF7L2 SLC7A1 ESR1 PHIP MRC2 UBE2I LCORL DDX19B CD46 NADK MPPED2 ITGA9 METTL21A PKD1 CADM2 ZDHHC18 TMEM108 PLEKHA7 OCIAD1 NOX4 RAD52 CFDP1 ASXL3 EXD1 SWAP70 NRG4 BCAS3 UNC13D AKAP7 ADK TNS1 NUS1 PRRC2A SH2B3 HIVEP3 MLLT3 ABHD17C UHRF1 LIN54 FGD5 FBN1 TGFB2 PDE8A MSRA KLF14 JAZF1 CYP11B2 BMPR1B KCNJ11 FAM174B APOE ACE CENPP SLC8A1 PRKAG2 MEIS1 TFCP2L1 HSF2BP CSK TBXAS1 HOXC4 TSHZ1 OR2B6 LIMD1 CDC16 SZT2 CNNM2 CAMK2B ARHGAP24 PAX2 HMGA1 CREB3L1 TUBD1 NPNT S1PR2 ADCY9 FGF5 CACNB2 PLEKHG1 ATP2B1 RARRES1 TRIM59 ADRB1 SYT13 PPP1R1C CCDC30 ARVCF FAM193A FOSL2 SLC2A4 NME7 MCF2L PHTF2 MAPK4 H4C3 DUSP16 USP36 NOB1 LHFPL2 ZMYND19 GIPR KIAA0753 TNRC6A SORCS3 ARHGEF25 CEP68 TMEM87B COL4A4 FGF8 ERAP1 PLCE1 SUFU CNEP1R1 FN1 NCOA7 TWIST1 ZFP91 FES PTPN11 PRXL2A SF3A3 GIP RGS19 LEF1 SUGCT BANK1 ADCY3 SIPA1 CLCN6 CDKAL1 RGS6 PPP2R2D WASF2 MAST4 PBX3 TMEM165 GTF2B ZNRF3 SPRY4 SVEP1 PALLD LSP1 PHACTR1 HTRA1 EIF2AK4 CDKL1 FAM13A TCF4 SGIP1 MYO9B KLHL38 PPM1E PODXL PRKAG1 C1orf21 ITGB5 ARL17A BCL2 OAF AKAP13 ANO1 SLC39A8 ANKRD13A PPP6C MAP4 FER RGL3 MRPL35 PLIN2 HSPA12A HTR4 YES1 ATF1 NOS3 NFKBIA NAB1 SLC39A13 MARK3 ACVR1C RERE AGAP5 FOLH1 PDGFRA SMG6 ENPEP ZNF208 SMCR8 LTBP2 PRKCE CASZ1 CACNA1D NPR3 TSNARE1 ARHGEF26 INPP5A CDK6 ZNF318 OR4A15 GUCY1A1 GOSR2 SNTG1 HHIPL1 NMT1 PNKD FBN2
Column: jhype-44-1812-s002.xlsx-transethnic_HTN_loci_annotated-Unnamed_7

Genes (46): KCNIP2 PDCD11 KCTD20 NOLC1 PIGM BORCS7 FBXL15 ANTXR2 SPATA31H1 SGO1 SUFU KCNK3 PITX3 ELOVL3 CUEDC2 TRIM8 ABCC10 CRIP3 CALHM2 RGS13 CCDC121 PSD INA SFXN2 WBP1L ARHGAP42 NT5C2 CASC3 NUDT3 GPN1 PCBD2 ARL3 SLC68A1 ATP2B1 HES6 RHOC SYCP3 TAF5 CCDC8 VWA7 CNNM2 JPH2 CDK5RAP2 ATP6V1C1 PPRC1 CYP17A1
Column: jhype-44-1812-s003.xlsx-工作表1-Supplementary_Table_2_Gene_lists_of_MetaXcan_MAGMA_and_GWAS

Genes (36): CSK ARL3 SUFU WNT2B CYP17A1 INA HOXA11 CNNM2 ENPEP TAF5 NFKB2 CALHM2 RPEL1 SLC22A7 ZNF318 CRIP3 AS3MT LSP1 ARHGAP42 PCGF6 KCNK3 CYP1A2 CUEDC2 TRIM8 C10orf95 SFXN2 ATP2B1 NT5C2 HOXA13 WBP1L SLC68A1 ATP5MK FGF5 BORCS7 PDCD11 PSD
Column: jhype-44-1812-s003.xlsx-工作表1-Unnamed_2

Genes (36): FIGN PDCD11 NT5C2 HOXA11 CNNM2 PCGF6 TRIM8 CASZ1 NHLRC2 TAF5 GBF1 WNT2B ATP2B1 NFKB2 SUFU WBP1L ARL3 HOXA13 SLC68A1 BORCS7 CIB4 C10orf95 PSD LSP1 SFXN2 RPEL1 ACTR1A INA KCNK3 PRDM8 CUEDC2 CYP17A1 CALHM2 PITX3 TBX3 FGF5
Column: jhype-44-1812-s003.xlsx-工作表1-Unnamed_4

Paper: PMC13566396
